Source: Rummagene, which extracts columns of genes from supplementary tables. Genes are given as human symbols even where the study used another organism, and not in the table's order.

Genes (13): CST1 CYP24A1 GLB1L3 IVL KIR2DS4 MMP13 PADI1 PCK1 PRSS2 PTPRN SLFN14 TACR3 TMPRSS11E
Column: 41698_2025_1141_MOESM1_ESM.pdf-1-Gene_Name

Genes (8): ALKBH5 ATM FTO GAPDH GPX4 HNRNPDL PTEN ZEB1
Column: 41698_2025_1141_MOESM1_ESM.pdf-10-Unnamed_0; 41698_2025_1141_MOESM1_ESM.pdf-11-Antibody

Paper: PMC12623742
